Paper: PMC13260409
Source: Rummagene, which extracts columns of genes from supplementary tables. Genes are given as human symbols even where the study used another organism, and not in the table's order.

Column: 42003_2026_9954_MOESM3_ESM.xlsx-Supplementary_Figure_1-Figure_S1B
Genes (13): CDH1, CDH2, CLDN1, OCLN, SNAI1, SNAI2, SQLE, TJP1, TWIST1, TWIST2, VIM, ZEB1, ZEB2
